Paper: PMC9468746
Source: Rummagene, which extracts columns of genes from supplementary tables. Genes are given as human symbols even where the study used another organism, and not in the table's order.

Column: Table2.XLSX-Sheet1-Target; Table6.XLSX-Compound-Target-Target
Caption: Click here for additional data file
Genes (100): KPNB1 PFKFB3 ALDH2 PRSS1 RAD51 TOX MMP12 CBR1 IGFBP4 SLC6A2 TYR CA2 TAMALIN HTR2A MMP2 TYMS FOLR1 DHRS9 GPI HSD17B1 PIM1 IGFBP1 MCL1 CHKB CA12 MGAM ADORA2A C1QBP POLD3 CA9 PON1 IGFBP2 TLR9 ESRRA ESR1 SPAG9 ACHE CYP19A1 NUP214 HSP90AA1 GOT2 VPS4A CA4 AKR1B1 BACE1 SNCA TUFM CPA4 TBXAS1 XDH CA1 FES UPRT LDHB RAB22A TRIM5 IGFBP3 MIF PPARA IGFBP5 GSK3B EGFR ALOX15 HTR2C ACOX1 KMT2A PTPRS TOP2A GART ABCB1 SOD1 POU4F1 TAGLN2 SRC STS ITGAV CA13 ESRRB IL2 TNF PLAU NEU1 TPI1 PTGS1 ABCG2 UNC45A HSD17B2 CUEDC2 CA7 ADORA1 VAV1 F10 IGFBP6 ESR2 HSP90B1 NOX4 BAD HBA1 ALOX12 MAOA
